Paper: PMC7987018
Gene lists read by software from the paper's tables and supplementary files (Rummagene). Names were converted to human gene symbols, whatever the organism studied; row order is not kept.

Column: media-13.xlsx-Genes-cluster_1
Genes (50): IFIH1, CX3CR1, GPN3, LY6E, IFI6, GIMAP4, TMEM60, IFIT2, OAS3, TAP1, HSH2D, ISG20, APOBEC3A, PARP9, CCR1, IFIT3, IFI44L, XAF1, IFITM3, PLSCR1, IFI35, MX1, GIMAP7, IFITM2, CMPK2, IFITM1, IFI27, IRF7, HERC5, BST2, EPSTI1, GBP5, LAP3, STAT1, EIF2AK2, UBE2L6, IFI44, ISG15, SAMD9L, MX2, MT2A, OAS2, OASL, TNFSF10, SAMD9, C3AR1, GBP1, OAS1, PLAC8, NCF1

Column: media-13.xlsx-Genes-cluster_2
Genes (32): MS4A4A, ALYREF, MARCO, ADM, RETN, S100A8, VCAN, UBE2M, MNDA, CES1, CAPG, FCGR1A, CAVIN3, ANKRD28, RNASE2, NAIP, SLC19A1, LILRB4, MT1F, MS4A6A, CD14, S100A12, DYSF, GLA, MCEMP1, CD63, TMEM176A, TCN2, GRN, CLU, GAS6, S100A9

Column: media-13.xlsx-Genes-cluster_3
Genes (27): NCLN, UBE2T, CD38, SDC1, LMNB1, HACD3, KCNN3, TIMM21, CCND2, PRDM1, FABP5, RFC5, FKBP4, POLR3K, CENPU, CD320, BUB1, CXCR3, H2BC11, CLCC1, MIX23, APOO, FOXM1, MCM2, HBB, SLC38A5, CDC45

Column: media-13.xlsx-Genes-cluster_4
Genes (24): STING1, C1QA, LYAR, LAIR1, CHST2, BCL2L1, FCGR3A, H1-10, SELL, SLC7A5, PIM1, PRADC1, CDKN1A, SGK1, TBC1D1, IDH3A, CA2, NKG7, PNPT1, C1QB, C1QC, SOCS3, B4GALT1, ZC3H14

Column: media-13.xlsx-Genes-cluster_5
Genes (12): H2AC12, H2AC13, CD40, TSPAN13, LOC102724594, LAX1, RRP15, WDR12, CD180, STAG3, FCRLA, LAIR2
